Paper: PMC9700667
Source: Rummagene, which extracts columns of genes from supplementary tables. Genes are given as human symbols even where the study used another organism, and not in the table's order.

Column: 41597_2022_Article_1755.nxml--Antibody
Caption: the appropriate amount of antibody master mix as indicated in Table 10, Tables 13, **14**  Flow cytometry panel MBETA7CD14CD20CD28CD3CD4CD45CD8CD95CXCR5Fc BlockLive/Dead Fixable
Genes (5): CD63, CD69, FCGR1A, ITGA2B, PTPRC

Column: 41597_2022_Article_1755.nxml--Antibody_probe
Caption: the appropriate amount of antibody master mix as indicated in Table 10, Tables 13, **14**  Flow cytometry panel MBETA7CD14CD20CD28CD3CD4CD45CD8CD95CXCR5Fc BlockLive/Dead Fixable
Genes (7): CD14, CD28, CD4, CD8A, CXCR5, FAS, PTPRC
